Paper: PMC4112102
Source: Rummagene, which extracts columns of genes from supplementary tables. Genes are given as human symbols even where the study used another organism, and not in the table's order.

Column: v1.xml-Table_2-Gene_in_region
Genes (11): ABO, ADAMTS7, EDNRA, HDAC9, PHACTR1, PLPP3, SORT1, TCF21, WDR12, ZC3HC1, ZPR1
